Paper: PMC12660460
Gene lists read by software from the paper's tables and supplementary files (Rummagene). Names were converted to human gene symbols, whatever the organism studied; row order is not kept.

Column: 10654_2025_1285_MOESM1_ESM.docx-0-Abbreviation
Genes (74): ADA, AXIN1, CCL11, CCL13, CCL19, CCL2, CCL20, CCL23, CCL25, CCL28, CCL3, CCL4, CCL7, CCL8, CD244, CD274, CD40, CD5, CD6, CD8A, CDCP1, CSF1, CST5, CX3CL1, CXCL1, CXCL10, CXCL11, CXCL5, CXCL6, CXCL9, DNER, FGF19, GDNF, HGF, IL10, IL10RB, IL12B, IL13, IL17A, IL17C, IL18, IL2, IL20, IL20RA, IL24, IL2RB, IL33, IL4, IL5, IL6, IL7, KITLG, LIF, LIFR, LTA, MMP10, NGF, NRTN, NTF3, OSM, S100A12, SIRT2, SLAMF1, STAMBP, SULT1A1, TGFA, TNF, TNFRSF11B, TNFRSF9, TNFSF10, TNFSF11, TNFSF12, TNFSF14, TSLP

Column: 10654_2025_1285_MOESM1_ESM.docx-2-Proteins_NPX; 10654_2025_1285_MOESM1_ESM.docx-6-Proteins_NPX
Genes (7): CCL7, CDCP1, CXCL9, HGF, IL6, TNFRSF11B, TNFRSF9
